Paper: PMC6367716 (part 7 of 23)
Gene lists read by software from the paper's tables and supplementary files (Rummagene). Names were converted to human gene symbols, whatever the organism studied; row order is not kept.

Column: NIHMS1516330-supplement-7.xlsx-scalp_channel-Unnamed_0
Caption: epidermal subpopulations between anatomic sites, utilizing differential gene expression analysis (Figure 5; Experimental Procedures; **Tables S5**)
Genes (971): ABCC5, ABI2, ABL2, ACAA2, ACAT1, ACTA2, ACTB, ACYP1, ADAMTS1, ADH5, ADISSP, ADNP, ADRB2, AHCY, AIMP2, AK1, AKAP1, AKR1B10, AKR1C1, AKR1C3, ALDH1A1, ALDH2, ALDH3B2, ALDH7A1, ALDH9A1, ALDOA, ALDOC, ALKBH7, AMD1, ANAPC16, ANKRD22, ANO1, ANXA1, ANXA2, ANXA3, ANXA8, APCDD1, APH1A, API5, APOC1, APOE, APP, AQP3, ARF3, ARGLU1, ARHGAP18, ARHGAP5, ARHGDIA, ARHGEF10, ARHGEF28, ARID4B, ARID5B, ARL4A, ARL6IP5, ARMCX6, ARPC4, ARPC5L, ARRDC3, ASXL2, ATF7IP, ATOX1, ATP1A1, ATP1B3, ATP5F1A, ATP5F1B, ATP5F1D, ATP5F1E, ATP5MC1, ATP5MC3, ATP5ME, ATP5MF, ATP5MG, ATP5MJ, ATP5MK, ATP5PD, ATP5PF, ATP5PO, ATP6AP2, ATRX, ATXN7L3B, B2M, BACH1, BAMBI, BAZ2B, BBLN, BCAM, BCL11B, BCL7A, BHLHE41, BIRC2, BIRC3, BLTP1, BMAL1, BTF3, BTG1, BTG3, C11orf58, C12orf57, C12orf75, C14orf119, C19orf33, C1orf122, CADM1, CALD1, CALM1, CALML3, CALU, CAND1, CANX, CAPN2, CAPZA2, CARD18, CASP14, CAT, CAV1, CAV2, CAVIN1, CAVIN3, CBR1, CBR3, CCDC14, CCDC167, CCL17, CCL19, CCN1, CCN2, CCND1, CCNG2, CCNL1, CCT4, CCT6A, CD164, CD36, CD46, CD9, CD99, CDA, CDC50A, CDC6, CDH1, CDH13, CDK13, CDK5RAP2, CDK6, CDKN2B, CEBPD, CEBPZ, CERS6, CES2, CFAP410, CFAP68, CHCHD6, CHD3, CHD7, CHD9, CHI3L1, CHML, CHMP1A, CHPT1, CHURC1, CIDEA, CIRBP, CKS1B, CLCA2, CLIC3, CLSTN1, CLU, CMPK1, CNTRL, COBL, COL17A1, COL18A1, COL4A5, COL6A2, COL7A1, COMMD6, COPRS, COPS9, COPZ2, COX4I1, COX5A, COX5B, COX6B1, COX6C, COX7A2, COX7B, COX7C, COX8A, COXFA4L2, CPSF2, CRABP2, CRIP1, CRIP2, CRYAB, CSDE1, CSRNP1, CST6, CSTA, CSTB, CTBP2, CTSA, CTSB, CTSC, CUL3, CWC15, CWH43, CXADR, CXCL14, CYBRD1, CYP20A1, CYSLTR1, CYSRT1, CYSTM1, DAPL1, DBI, DCK, DCN, DCT, DDIT3, DDT, DDX21, DDX3X, DDX3Y, DDX5, DDX6, DECR1, DENND2B, DGCR6L, DGUOK, DLX5, DMKN, DNAJB1, DNAJB14, DNAJC4, DOCK1, DONSON, DPM1, DSC3, DSG3, DST, DTWD1, DUOXA1, DUSP10, DUSP2, DUT, DYNC2I2, ECH1, ECRG4, ECT2, EDF1, EDN2, EDN3, EEF1A1, EEF1B2, EEF2K, EFEMP1, EFNB1, EHMT1, EID1, EIF1AX, EIF1AY, EIF2AK2, EIF3E, EIF3F, EIF4G2, EIF5, ELF3, ELOB, EMP1, EMX2, ENO1, EPHX1, EPHX3, ERAP2, ERBIN, ERC1, ERH, ERRFI1, ETV3, EWSR1, EXPH5, FABP5, FABP7, FAM162A, FAU, FBXO25, FER, FGD6, FGF7, FGFR3, FHL1, FLG, FMN1, FOS, FRMD4B, FST, FSTL1, FTH1, FTL, FUCA2, FZD6, G3BP2, GABARAPL2, GADD45G, GAPDH, GAS1, GAS6, GATA3, GATM, GEM, GFUS, GGPS1, GIPC1, GLCE, GLUL, GMNN, GNG5, GOLGB1, GOT1, GPBP1, GPRC5A, GPSM2, GPX4, GSK3B, GSN, GSTM3, GSTP1, GSTZ1, GTF2I, GTF3A, H1-10, H1-2, H2AC20, H2AC25, H2AC6, H2AZ1, H2BC11, H2BC5, H3-3A, H3-3B, H4C3, HBEGF, HBS1L, HDAC1, HGSNAT, HIPK3, HLA-B, HLA-DQB1, HLTF, HMGB2, HNRNPA0, HNRNPA2B1, HNRNPA3, HNRNPM, HNRNPR, HNRNPU, HOXA9, HOXC9, HP1BP3, HPGD, HSP90AA1, HSP90B1, HSPA1A, HSPA1B, HSPA5, HSPA8, HSPB1, ICE1, ICE2, ID1, ID2, ID4, IER2, IFFO2, IFI16, IFI27, IFI27L2, IFITM2, IFITM3, IFT22, IGF2, IGFBP2, IGFBP5, IGFBP7, IGFL2, IGFL3, IMPDH2, INKA1, INPP1, IRAK4, IRF1, IRX2, ISG20L2, ISOC2, ITGA2, ITGA6, ITGAV, ITGB1, ITGB8, ITM2B, ITPR2, JMJD1C, KATNBL1, KIAA1217, KLF10, KLF11, KLF3, KLF4, KLF5, KLF6, KLF9, KLK7, KPLCE, KRT1, KRT10, KRT13, KRT14, KRT15, KRT17, KRT18, KRT2, KRT5, KRT79, KRTDAP, LAMA3, LAMB3, LAMTOR2, LBH, LCORL, LDHA, LGALS3, LGALS7B, LGR4, LMCD1, LMNB1, LMO4, LONRF1, LPAR6, LPCAT2, LPGAT1, LRPAP1, LRRCC1, LSM2, LSP1, LTF, LYPD3, LYST, LZIC, MACF1, MACROD1, MAFG, MAGEF1, MAP1B, MARCHF7, MARCKS, MATN2, MBNL2, MCC, MCEE, MCL1, MCM3, MCM6, MCTS1, MDK, MEF2A, MEGF9, METTL16, MFGE8, MFSD2A, MGMT, MGST1, MICOS10, MID1IP1, MIDEAS, MIF, MIMS2, MINDY2, MLANA, MORF4L1, MORF4L2, MRE11, MRPL12, MRPL15, MRPL36, MRPL4, MRPL52, MRPS16, MRPS18B, MRPS21, MRPS5, MSH6, MT-CO1, MT-CYB, MT-ND1, MT-ND2, MT-ND3, MT-ND4, MT-ND5, MT1E, MT1X, MTLN, MTURN, MYADM, MYH9, MYL12A, MYL6, MYO9A, NAB1, NACA, NACA2, NAGK, NAP1L1, NBEAL1, NBL1, NBR1, NCOA4, NCOR1, NCOR2, NDRG1, NDUFA1, NDUFA10, NDUFA13, NDUFA2, NDUFB1, NDUFB11, NDUFB2, NDUFB3, NDUFB4, NDUFB5, NDUFB6, NDUFC1, NDUFS2, NDUFS5, NDUFS6, NDUFV2, NEDD4L, NEDD9, NEO1, NFAT5, NFE2L1, NFE2L2, NFKBIA, NFKBIZ, NIFK, NME1, NMU, NOB1, NOL3, NOP10, NOP56, NPIPB5, NQO1, NR1D1, NR3C1, NR4A2, NSA2, NUDT4, NUDT8, NUMA1, NUP153, OAZ1, ORC4, ORC6, OSER1, OST4, P4HA2, P4HB, PA2G4, PAPOLA, PCMTD1, PCNP, PDCD5, PDGFA, PDIA3, PDIA4, PDIA6, PDLIM1, PDLIM4, PDXK, PDZK1IP1, PEF1, PELI1, PGAM1, PGF, PHGDH, PIAS1, PIK3C2A, PIK3C2G, PIK3CB, PIK3R1, PITX2, PKM, PLEKHA1, PLIN2, PLK2, PLTP, PMAIP1, PMEL, PMEPA1, PMF1, PNRC1, POLR1D, POLR1F, POLR2I, POLR2J3, POLR2L, POP4, POSTN, PPA1, PPFIBP1, PPIA, PPP1CA, PPP1CC, PPP1R12A, PPP2R5A, PPT1, PRDX5, PRMT2, PRNP, PRPF40A, PRRC2B, PSMB1, PSMG3, PSPC1, PTGDS, PTGS1, PTK2, PTMA, PTMS, PTP4A2, PTPN13, PTPN14, PTPRF, PTPRS, PTPRZ1, PTRHD1, PTTG1IP, PYCARD, PYDC1, RAB18, RAB2A, RAB5A, RACK1, RAD21, RAI14, RALGAPA1, RASGEF1B, RBM14, RBMS1, RCC1, RER1, RGCC, RHOBTB3, RHOV, RIPK2, RIPK4, RLF, RND3, RNF43, RNH1, ROMO1, RPL10, RPL10A, RPL11, RPL12, RPL13, RPL13A, RPL14, RPL17, RPL18, RPL18A, RPL19, RPL21, RPL22, RPL22L1, RPL23, RPL23A, RPL24, RPL26, RPL27, RPL27A, RPL28, RPL29, RPL3, RPL30, RPL31, RPL32, RPL34, RPL35, RPL35A, RPL36, RPL36A, RPL37, RPL37A, RPL38, RPL39, RPL4, RPL41, RPL5, RPL6, RPL7A, RPL9, RPLP0, RPLP1, RPLP2, RPS10, RPS11, RPS12, RPS13, RPS14, RPS15, RPS15A, RPS16, RPS17, RPS18, RPS19, RPS20, RPS21, RPS23, RPS24, RPS25, RPS26, RPS27, RPS27A, RPS28, RPS29, RPS3, RPS3A, RPS4X, RPS4Y1, RPS6KB2, RPS7, RPS8, RPSA, RRAGD, RRS1, RSRC1, RSRP1, RTN4, RTRAF, RUNX1, RUVBL1, S100A1, S100A10, S100A11, S100A4, S100A7, S100A8, S100A9, S1PR5, SAA1, SAP18, SAV1, SBSN, SCAF11, SCPEP1, SDC1, SDC2, SDCBP, SDCBP2, SDCCAG8, SEC62, SELENOM, SEMA3C, SEPTIN10, SEPTIN7, SERF2, SERP1, SERPINA12, SERPINB5, SERPINF1, SETD2, SFN, SGCE, SGK1, SH3BGRL3, SH3YL1, SIAH1, SINHCAF, SKA2, SKIL, SKP1, SLC25A3, SLC25A5, SLC25A6, SLC30A9, SLCO3A1, SLIRP, SLPI, SMAD3, SMARCA5, SMARCAD1, SMC4, SMG1, SMIM12, SMIM29, SMURF2, SNAI2, SNRPE, SNRPF, SNRPG, SNX21, SOCS3, SOD1, SOSTDC1, SOX4, SOX9, SP3, SPARC, SPARCL1, SPART, SPEN, SPINK5, SPRR2A, SPRR2D, SPTBN1, SPTSSA, SQOR, SQSTM1, SRD5A1, SRGAP3, SRPRA, SRSF3, SRSF5, SSBP3, SSR4, STAT3, STK17A, STMN1, STOM, STT3B, STUB1, STX17, SUB1, SULT1E1, SURF1, SUZ12, SWAP70, SYNE2, SYT8, TAF1D, TAF7, TAGLN2, TALDO1, TANC1, TAOK3, TBX3, TCF7L2, TFAP2C, TGFB1, TGIF1, THBD, THEM5, THOC7, TIAM1, TIFA, TIMM10, TIMM8B, TIMM9, TIMP2, TIMP3, TINAGL1, TIPARP, TLE4, TLN1, TM4SF1, TM9SF2, TMA7, TMBIM6, TMEM123, TMEM154, TMEM242, TMEM245, TMEM256, TMEM258, TMEM45A, TMEM59, TMEM79, TMEM98, TMOD3, TMSB10, TMSB4X, TNFAIP3, TNFRSF12A, TNFRSF19, TNFSF10, TNNI2, TOB1, TOMM20, TOMM7, TOP1, TOP1MT, TP53, TP63, TPGS2, TPM1, TPM2, TPPP3, TPT1, TRA2B, TRIM2, TRIM29, TRIP12, TRMT10C, TRMT112, TRUB2, TSC22D1, TSC22D2, TSC22D3, TSHZ2, TSPAN13, TSPAN3, TSPO, TSTD1, TTC14, TUBA1B, TUBA4A, TUFM, TXNL4A, TYRP1, UBA52, UBAC1, UBB, UBC, UBE2E2, UBL3, UBL5, UBR2, UCHL3, UGDH, UGP2, UQCR10, UQCR11, UQCRB, UQCRC2, UQCRFS1, UQCRH, UQCRQ, USP10, USP34, VAMP2, VAT1, VCL, VDAC1, VDAC2, VIM, VPS26A, VPS41, WDR74, WEE1, WHAMM, WNT10A, WNT2B, XRN1, YIPF4, YWHAE, ZBED2, ZBED6, ZBTB16, ZC3H11A, ZC3H15, ZCRB1, ZFAND5, ZFC3H1, ZFP36L2, ZMYND8, ZNF143, ZNF292, ZNF593, ZNF90, ZNRD2

Column: NIHMS1516330-supplement-7.xlsx-trunk_channel-Unnamed_0
Caption: epidermal subpopulations between anatomic sites, utilizing differential gene expression analysis (Figure 5; Experimental Procedures; **Tables S5**)
Genes (998): ABCF1, ABL2, ACTN4, ACTR3, ACVR2A, ADAM10, ADAMTS1, ADAR, ADGRL3, ADM, ADRB2, AFDN, AFF4, AGGF1, AHDC1, AIG1, AKAP9, AKR1C1, ALDH1A1, ALDH2, ALDH3A2, ANGPTL4, ANKH, ANKRD22, ANKRD37, ANO1, ANP32A, ANXA1, ANXA3, AP2M1, AP2S1, APCDD1, APP, APPL1, APRT, AQP3, ARF3, ARF6, ARFRP1, ARGLU1, ARHGAP10, ARHGEF10, ARL4D, ARPC3, ARPC5, ASPG, ATF3, ATF4, ATG2A, ATL2, ATP10D, ATP1B1, ATP1B3, ATP5F1C, ATP5F1E, ATP5MC1, ATP5MC3, ATP5ME, ATP5MF, ATP5MG, ATP5MJ, ATP5MK, ATP5PB, ATP5PD, ATP5PF, ATP5PO, ATP6V0E1, ATP6V0E2, ATXN3, AVPI1, B2M, BAIAP2, BAP1, BBC3, BCL2L11, BCL6, BCLAF1, BHLHE40, BHLHE41, BIRC3, BMP2, BRD2, BRWD1, BTF3L4, BTG2, BZW2, C11orf58, C12orf75, C1QBP, C4orf46, C5orf24, C6orf132, C6orf62, CACYBP, CADM1, CALD1, CALM1, CALML3, CALML5, CAPN2, CAPNS2, CAPRIN1, CARD16, CARD18, CARS1, CASP1, CASP14, CAV1, CAV2, CAVIN1, CBX4, CBX5, CCDC3, CCL27, CCN1, CCND3, CCNI, CCNL1, CCSER2, CCT3, CCT4, CCT5, CCT6A, CCT7, CD55, CD63, CD83, CD9, CDA, CDC20, CDC40, CDC42, CDC42EP1, CDC5L, CDC73, CDK12, CDK2AP2, CDKN1A, CDKN1B, CDKN1C, CDKN2D, CEBPA, CEBPB, CEBPD, CERT1, CFAP97, CHD9, CHID1, CHMP1B, CHORDC1, CIAPIN1, CIART, CIRBP, CITED2, CLCA2, CLCA4, CLCN3, CLK3, CNOT4, COA1, COA6, COG4, COL17A1, COL4A5, COL6A2, COMMD4, COPS4, COPS9, COPZ2, COX4I1, COX5A, COX5B, COX6A1, COX6C, COX7A2, COX7B, COX7C, COXFA4, CPEB2, CPNE1, CRABP2, CRIP1, CRIP2, CRYZ, CRYZL1, CSNK1E, CSNK2A1, CSRNP1, CST6, CSTA, CTBP1, CTDSP1, CTDSPL, CTNNA1, CTSD, CTTNBP2NL, CUEDC2, CWC27, CWH43, CXADR, CXCL14, CXCL2, CYCS, DAPL1, DAZAP1, DBI, DCT, DCXR, DDIT4, DDX1, DDX24, DDX3X, DDX3Y, DDX50, DEFB1, DEGS1, DERA, DGKA, DGUOK, DHCR24, DICER1, DLL1, DLX3, DMKN, DNAJB1, DNAJC15, DNASE1L3, DONSON, DSC1, DSG1, DSG3, DSP, DTWD1, DUOXA1, DUSP1, DUSP10, DUSP11, DUSP14, DUSP4, DYNC1I2, DYNC1LI2, DYNLT1, EBP, ECH1, ECHDC2, EEF1A1, EEF1D, EEF2, EEF2K, EFEMP1, EFNA1, EFNA3, EFNB1, EGR1, EHBP1, EHD1, EHF, EID1, EIF1, EIF1AY, EIF3I, EIF3J, EIF3L, ELF3, ELL, ELOB, ELOVL4, ELP6, EMC2, EMP1, EMP2, EPHA2, EPHB3, EPHB6, EPN2, EPRS1, ERF, ERGIC3, ERRFI1, ESRRA, ETFB, ETS2, ETV5, EVA1C, EWSR1, EXOSC7, EXOSC8, EZR, FABP5, FABP7, FAM110C, FAM25A, FAM89A, FARP1, FBXO2, FBXO48, FCGBP, FDX1, FGFR1, FGFR3, FHL2, FKBP5, FKBP9, FLNA, FMO1, FOS, FOSB, FOSL1, FOSL2, FOXC1, FRAT2, FRMD4A, FRYL, FSCN1, FST, FTH1, FTL, FUBP1, GADD45A, GADD45B, GADD45G, GALNT1, GALNT3, GAPDH, GAS1, GAS6, GATAD2A, GCLC, GEM, GGCT, GLOD4, GNAI2, GNB1, GPATCH2L, GPRC5A, GPRC5C, GPX4, GSTA4, GSTO1, GSTP1, GTF2I, GTF3C6, H1-0, H1-10, H2AX, H3-3A, H3-3B, HACD3, HAPSTR1, HDAC2, HERC2, HERPUD1, HEXIM1, HEY1, HIKESHI, HLA-A, HLA-B, HLA-C, HLA-E, HM13, HMGB1, HMGN1, HMGN3, HMGN5, HMOX1, HNMT, HNRNPA2B1, HNRNPA3, HNRNPC, HNRNPH1, HNRNPM, HNRNPR, HOPX, HOXA5, HOXA9, HOXC9, HSP90AA1, HSP90AB1, HSPA1A, HSPA2, HSPA6, HSPD1, HSPE1, HTATSF1, HTRA1, IBTK, ID1, ID2, ID3, ID4, IER3, IER5, IER5L, IFFO2, IFI27, IFNAR1, IFNGR1, IGFBP5, IL18, IL1R2, IL20, ILF2, IMMT, IMP3, ING1, ING2, INKA1, INTS10, INTS6, IP6K2, IRF1, IRF2BPL, IRS2, IRX2, IRX3, ITGA2, ITGAV, ITGB4, ITM2A, ITM2B, ITPRIP, ITPRIPL2, JTB, JUN, JUNB, KCTD5, KDELR2, KDM6B, KLF10, KLF4, KLF5, KLF6, KLF9, KLHDC8B, KLK1, KNOP1, KRT1, KRT10, KRT13, KRT14, KRT15, KRT16, KRT17, KRT5, KRT6B, KRT77, KRTDAP, LACTB, LAD1, LAMB3, LAMTOR2, LAPTM4A, LARS1, LBH, LDHB, LDLR, LEO1, LGALS3, LMCD1, LMNA, LONRF1, LPAR6, LRATD2, LRIF1, LRRC8A, LRRFIP1, LSM4, LSP1, LSR, LTN1, LYPD3, MAFF, MAFG, MAGOHB, MANF, MAP1B, MAP1LC3B, MAP2K2, MAP2K3, MAP3K8, MAP4, MAP7D1, MARCHF6, MARCHF7, MARCKS, MATN2, MAZ, MCL1, MDH1, MEA1, MED26, MFAP1, MFGE8, MFSD2A, MGAT1, MGLL, MGST2, MIB2, MICA, MID1IP1, MIDEAS, MIDN, MITD1, MKKS, MKNK2, MMADHC, MOB2, MPHOSPH8, MRM2, MRPL1, MRPL14, MRPL15, MRPL20, MRPL21, MRPL22, MRPL27, MRPL47, MRPL52, MRPS15, MRPS16, MRPS23, MRPS5, MRPS9, MT-ATP6, MT-CO3, MT-ND1, MT-ND2, MT-ND3, MT-ND4, MT-ND6, MT1E, MT1M, MT1X, MT2A, MTLN, MTSS1, MTURN, MXRA5, MYADM, MYC, MYCBP2, MYL12A, MYL12B, MYL6, MYLIP, N4BP2L2, NAGK, NAP1L4, NBL1, NBN, NCK1, NCKAP5, NCOR2, NDN, NDUFA1, NDUFA13, NDUFA2, NDUFA6, NDUFA8, NDUFAB1, NDUFAF3, NDUFB1, NDUFB10, NDUFB11, NDUFB2, NDUFB4, NDUFB5, NDUFB6, NDUFB7, NDUFC2, NDUFS1, NDUFS2, NDUFS5, NDUFV3, NEDD4L, NEDD9, NEK8, NEU1, NFKB2, NFKBIA, NFKBIE, NFKBIZ, NHSL3, NIBAN2, NINJ1, NIP7, NKTR, NMU, NOL8, NOP10, NOP14, NOP53, NOP58, NR1D1, NR4A1, NRDC, NSD1, NSG1, NUCLEOLIN, NUDT4, NUFIP2, NUTF2, NXF1, OCIAD2, ODC1, OST4, OVOL1, PABPC1, PABPN1, PAIP2, PAPSS1, PARP1, PATJ, PBX1, PCBP2, PCDH7, PCID2, PCMTD1, PCYOX1, PDCD11, PDCD4, PDCD5, PDHA1, PDIA3, PDIA6, PDLIM2, PELI1, PER1, PER3, PERP, PFDN5, PFN1, PGAM1, PGF, PHF6, PHGDH, PHIP, PHLDA3, PIK3C2G, PIM1, PINX1, PITPNB, PITX2, PKM, PLAAT4, PLAUR, PLEC, PLEKHA1, PLIN2, PLK3, PLRG1, PMAIP1, PMEL, PMEPA1, PMPCB, PNPLA2, PNRC1, POLD2, POLR2G, POLR2L, POMP, POP4, POSTN, PPDPF, PPFIBP1, PPIA, PPIC, PPP1CA, PPP1R13L, PPP1R14B, PPP1R14C, PPP1R15A, PPP1R7, PPP4C, PPP4R3B, PRDX2, PRKDC, PRNP, PRPF39, PRPF40A, PRR7, PSMA4, PSMA7, PSMB3, PSMB6, PSMB7, PSMD13, PSMD2, PSMD6, PSMD7, PTBP1, PTGDS, PTMS, PTN, PTOV1, PTP4A1, PTP4A2, PTPRS, PTPRZ1, PUM3, PYCARD, PYGB, PYURF, RAB14, RAB21, RAB2A, RAD50, RALB, RALGDS, RAN, RANBP1, RAPGEFL1, RARG, RARS1, RASD1, RBBP6, RBMX, RBP1, RBX1, REEP5, REL, RER1, REXO2, RGS16, RGS2, RHOB, RHOBTB3, RIF1, RIOK2, RIPK4, RND3, RNF149, RNF20, RNF43, RNH1, RNMT, ROBO1, RPL10, RPL11, RPL12, RPL14, RPL15, RPL18, RPL19, RPL26L1, RPL27, RPL28, RPL29, RPL3, RPL36, RPL36AL, RPL37A, RPL38, RPL39, RPL4, RPL41, RPL5, RPL7, RPL7L1, RPL8, RPL9, RPLP1, RPS10, RPS2, RPS20, RPS24, RPS26, RPS29, RPS3A, RPS4X, RPS4Y1, RPS5, RPS7, RPS9, RRAD, RRAGC, RRP7A, RSBN1, RSRP1, S100A10, S100A11, S100A16, S100A7, S100A8, S100A9, SAR1B, SAT1, SAV1, SBSN, SC5D, SCEL, SDC4, SDCBP, SEC62, SELENOM, SELENOP, SELENOT, SEMA3C, SEMA4A, SEPTIN7, SERF2, SERP1, SERPINB3, SERPINB4, SERPINF1, SERTAD1, SERTAD3, SESN3, SF3A2, SF3B1, SF3B6, SGK1, SH3YL1, SIAH1, SIAH2, SIRT7, SKI, SKIC3, SLC10A3, SLC1A5, SLC20A1, SLC25A25, SLC25A3, SLC27A3, SLC66A3, SLC6A9, SLPI, SLTM, SMARCA1, SMC1A, SMCHD1, SMIM30, SMIM7, SNAI1, SNAI2, SNRNP25, SNRPD3, SNRPE, SNRPG, SOCS3, SOD2, SORBS3, SOSTDC1, SOWAHC, SOX15, SOX9, SPARCL1, SPCS2, SPINK5, SPRR1B, SPRY1, SPTLC2, SQSTM1, SRA1, SREK1IP1, SRP14, SRP9, SRPX, SRSF10, SRSF6, SRSF7, SSH2, SSR2, SSR4, STAT3, STK17A, SUB1, SUMO1, SUMO2, SUPT16H, SYNCRIP, SYT8, TACSTD2, TAF15, TAF3, TALDO1, TAP1, TBX3, TENT5A, TENT5B, TENT5C, TGFB1, TGIF1, TGS1, THOC1, THOC7, THRAP3, THSD4, TIMM10, TIMM8B, TIPARP, TJP1, TLE1, TMA7, TMBIM6, TMCO1, TMEM141, TMEM167A, TMEM223, TMEM256, TMEM45A, TMX4, TNC, TNFAIP1, TNFAIP3, TNFSF10, TNNI2, TNS4, TOB1, TOB2, TPM1, TPM3, TPPP3, TPRKB, TPT1, TRA2B, TRAPPC1, TRIB1, TRIM29, TRIM44, TRIR, TRMT10C, TRPM7, TSC22D1, TSC22D3, TSPO, TSTD1, TTC3, TTC9C, TUBB2A, TUBGCP2, TUSC3, TUT7, TXNIP, TXNL1, TYMP, TYRP1, U2AF1, UAP1, UBAP1, UBB, UBE2S, UBE3A, UBL3, UBR4, UBXN4, UBXN6, UFSP2, UGCG, UGDH, UNG, UQCC2, UQCR10, UQCRC2, UQCRQ, USF2, UTP6, UTRN, VAMP2, VIM, VPS28, VPS29, VPS35, VPS36, VSIR, VSNL1, WBP2, WDR3, WEE1, WNT7B, XRCC5, XRN2, YBX1, YEATS4, YPEL3, YWHAE, YWHAH, ZBTB16, ZBTB7A, ZBTB7B, ZC3H12A, ZC3H13, ZC3H7A, ZC3H8, ZCCHC9, ZFAND5, ZFP36, ZFP36L1, ZFP36L2, ZMAT2, ZMYM2, ZNF106, ZNF503, ZNF518A, ZNF638, ZNF703, ZNF721, ZNF770

Column: NIHMS1516330-supplement-7.xlsx-foreskin_granular-Unnamed_0
Caption: epidermal subpopulations between anatomic sites, utilizing differential gene expression analysis (Figure 5; Experimental Procedures; **Tables S5**)
Genes (305): A1BG, ABHD17B, ACP5, ACTG1, ACTN1, AHNAK, AHNAK2, AIF1L, ALG3, ANKRD22, ANXA2, APOE, APPL2, ARF5, ARHGAP29, ATG16L2, ATOX1, ATP6V1G1, B2M, BANF1, BBC3, BBLN, BHLHE40, BICD2, BTG2, C12orf57, CALML3, CALML5, CARD18, CAST, CASZ1, CCL20, CD9, CD99, CDH1, CEBPA, CEBPB, CENPM, CFD, CFL1, CFLAR, CHCHD7, CHMP4B, CHMP4C, CLDN7, CLIC1, CLU, CMC1, CNFN, CNN3, COL17A1, COX7A2L, COX7B, COXFA4, COXFA4L2, CPEB2, CRIP2, CSTA, CSTB, CTSH, CTSL, CYSRT1, DAAM1, DCK, DDX59, DENND2C, DHX15, DSC3, DSG1, DSP, DUSP1, ECM1, EFNA3, EIF1AY, EIF2D, EIF3L, EIF4E, ELOC, ENDOU, ENTPD1, ERBB3, ERGIC3, ERP29, FABP7, FAM107B, FAM25A, FARP1, FDPS, FILIP1L, FIP1L1, FKBP4, GABARAPL2, GATA3, GATB, GBP6, GGCT, GIPC1, GJA1, GJB3, GLRX, GNA11, GPX2, GRHL3, GSN, GSTM3, H2AJ, HEXB, HIVEP1, HLA-A, HLA-B, HLA-C, HLA-DMA, HLA-E, HMOX1, HPGD, HSPA1A, HSPA1B, ID3, IER3, IFFO2, IFI27, IFRD1, IGFBP6, IGFBP7, IL18, IL1R2, IL34, IRF6, ISG20L2, ITM2B, ITPRID2, JUP, KCNK1, KCTD5, KLF4, KLF6, KLK8, KRT13, KRT17, KRT18, KRT2, KRT23, KRT5, KYNU, LAMP1, LCE1C, LDHB, LGALS3, LGALS7B, LMNA, LPCAT2, LYPD3, MAB21L4, MAFB, MAFF, MAP1LC3A, MAP1LC3B, MAPRE1, MARCHF7, MED15, MGST2, MIEN1, MIF, MLANA, MMADHC, MMP17, MRFAP1L1, MT-ND1, MT-ND2, MT-ND3, MTHFD2L, MUCL1, MYO5A, NAGK, NANS, NBL1, NDRG2, NELFE, NFIB, NOL10, NRDC, NT5C3A, NUDT16L1, NUPR1, ORMDL1, ORMDL2, OSBPL1A, OVOL1, PCMTD1, PDK4, PELI1, PFN1, PHB2, PI3, PIM3, PITX2, PKP1, PKP3, PLAC9, PLIN2, PMEL, PMM1, PNRC2, POLR1D, POMP, PPA2, PPP1CC, PPP1R1C, PRDX5, PRDX6, PSEN2, PTMS, QPCT, RAB38, RAB5A, RDH12, RDX, RGL2, RLF, RND3, RNF126, ROBO1, RORA, RPL28, RPL29, RPL31, RPL36, RPL37, RPS11, RPS15A, RPS27, RPS4Y1, RSPRY1, RUNX3, S100A2, S100A4, S100A8, SACK1D, SDC1, SDF2L1, SERF2, SERINC3, SERPINA12, SERPINB2, SERPINB3, SERPINB7, SERPINB8, SFN, SH3BGRL3, SH3GL1, SHMT1, SLBP, SMARCE1, SMCO4, SMIM14, SMPDL3A, SNCA, SPINT2, SPNS1, SPRR1B, SPRR2E, STAM, STK4, STXBP2, STXBP6, SUCO, SYT8, TACSTD2, TALDO1, TBX3, TCF7, TM2D2, TMA7, TMEM154, TMEM170A, TMEM203, TMEM40, TMEM41B, TMEM45A, TMSB4X, TOB1, TOM1L1, TOMM7, TPD52L1, TPI1, TRAF4, TRIM29, TSPAN10, TXNRD1, TYRP1, UBC, UBE2D3, UBE2K, UBL3, UBLCP1, UBR4, UCHL3, UQCC5, VNN1, VPS29, VSIG8, WDR45, WDR83OS, ZFP36L1, ZRANB1

Column: NIHMS1516330-supplement-7.xlsx-scalp_grnaular-Unnamed_0
Caption: epidermal subpopulations between anatomic sites, utilizing differential gene expression analysis (Figure 5; Experimental Procedures; **Tables S5**)
Genes (155): A1BG, AASDHPPT, ABHD17B, ACADVL, ACP5, ACTN1, ADGRL3, ALDOA, ANGPTL4, ANXA1, ARL16, ASH2L, ATF1, ATP5F1B, BANF1, BBX, C1GALT1, CALML3, CAPN3, CD36, CD47, CD81, CERS4, CHCHD10, CHCHD7, CHPF, CLU, COBL, COMTD1, COXFA4, CSTB, CTNNBIP1, CYSRT1, DDX56, DHFR, DRG2, DSG3, EHF, EIF2B2, EIF2D, ENDOU, ENO1, ENTPD1, EPHX1, EPS8, FARP1, FDXR, FILIP1L, FIP1L1, FKBP4, FLOT1, FXYD5, GAPDH, GAS2L3, GJB2, GPATCH2L, HLA-DRA, HLA-DRB1, HMGXB3, HPGD, HRH1, HSPA1A, ID4, IFI6, IFNGR1, IL13RA1, ITM2B, ITPRID2, KLF5, KLK8, KPLCE, KRT18, KYNU, LAMP2, LDHA, LTF, MFSD2A, MGST1, MITD1, MPV17, MRFAP1L1, MSRB2, MUCL1, MZT2A, N4BP2, NAA20, NAGK, NMI, NOL10, NUDT14, ORMDL3, PCSK1N, PDXK, PGK1, PI3, PITX2, PLGRKT, PLIN2, PPA2, PPP1R14C, PRKRA, PSEN2, PSME2, PTN, PTPN13, RAB7B, RABEP1, RBM6, RND3, RO60, RPL36A, RPP38, RPS26, RRP15, RSPRY1, S100A11, S100A2, S100A6, S100A7, S100A8, S100A9, SDCCAG8, SERPINA12, SERPINB2, SERPINB7, SF3A3, SFXN1, SH3BGRL, SH3YL1, SLBP, SNCA, SPRR1B, SRD5A1, STAT3, STING1, SUCO, SUPT5H, TBX3, TCF7, TIPARP, TMEM45A, TMEM79, TNFSF10, TNNT1, TPI1, TRAP1, TSPAN10, TSPAN13, TUSC3, TXNRD1, TYMP, UBC, VNN1, ZEB2, ZNF143

Column: NIHMS1516330-supplement-7.xlsx-trunk_granular-Unnamed_0
Caption: epidermal subpopulations between anatomic sites, utilizing differential gene expression analysis (Figure 5; Experimental Procedures; **Tables S5**)
Genes (264): ABHD17A, ACP1, ACTG1, ADK, AHNAK, ALAS1, ANXA1, APOE, ARF6, ARHGEF35, ARL4D, ATP2A2, B2M, BBLN, BMP4, BTG2, C6orf132, CALML5, CARD18, CBX4, CCDC167, CD36, CD99, CEBPA, CEBPB, CEBPD, CFAP45, CFL1, CHCHD10, CHCHD7, CHD8, CIDEA, CKMT1B, CLEC2A, CLIC1, CNBD2, COBL, COL17A1, CPEB2, CRIP1, CRIP2, CSRP1, CSTA, CTDSPL, DALRD3, DAPK3, DBNL, DDX3Y, DDX5, DEF8, DGAT2, DHCR24, DLX3, DMKN, DONSON, DPYSL2, DSG1, DSP, DUSP1, EFNA3, EGR3, EHF, EIF1AY, EIF3F, EIF3H, EIF4E, EMP1, EPHA2, EPPK1, F3, FASN, FEZ1, FGFR3, FHL1, FRMD4B, FRYL, GADD45B, GAS6, GATA3, GCNT2, GIPC1, GJB2, GJB3, GJB6, GLRX, GNG12, GPX2, GSE1, GSN, H3-3B, HDDC2, HEXB, HLA-B, HOPX, HOXA9, HOXC9, HPGD, HSD17B11, HSPA2, ID3, ID4, IFFO2, IP6K2, IRF2BP2, JUP, KLF4, KLF5, KLF6, KMT2A, KPLCE, KRT13, KRT18, KRT2, KRT23, KRTDAP, LAMTOR4, LGALS7B, LGALSL, LMAN1, LRRC8A, LRRFIP1, LRRFIP2, LTF, LY6G6C, LYPD3, MAFB, MAP7D1, MBP, MFSD2A, MGST1, MMADHC, MT-ND1, MT-ND2, MYH14, MZT2A, N4BP2, NAF1, NANS, NDN, NECTIN2, NFKBIZ, NOP53, NR1D1, NUDT14, ODC1, OPTN, OSBPL8, OVOL1, PCDH7, PCMTD1, PCSK2, PCYT1A, PDIA3, PDLIM2, PFDN5, PFN1, PHLDA2, PI3, PIM1, PIM3, PITX2, PKP1, PLBD1, PLEKHA1, PLEKHF1, PLEKHH3, PLP2, POMP, POSTN, PPP1R10, PPP1R14C, PSPC1, QPCT, RAB4A, RAPGEFL1, RBM6, RERG, RHOB, RHOD, RHOV, RNF39, RPL11, RPL15, RPL18A, RPL29, RPL31, RPL32, RPL35, RPL41, RPL7A, RPL8, RPLP1, RPS10, RPS13, RPS15, RPS18, RPS26, RPS3A, RPS4X, RPS4Y1, RPS6, S100A4, S100A7, S100A8, S100A9, SDC1, SDC2, SEC62, SEMA3C, SERF2, SERPINB3, SERPINB8, SERTAD3, SF3A3, SFXN1, SH3KBP1, SH3YL1, SLC2A8, SLURP1, SNCA, SOX15, SPRR2E, SPTAN1, STXBP6, TALDO1, TCF7, TENT5A, TENT5B, TFAP2B, THBD, TMEM203, TMSB4X, TNFAIP3, TPCN2, TPPP3, TRADD, TRAP1, TRIM29, TRPV2, TUBA1A, TUBB2A, TXNRD1, TYMP, UBB, UBE2D3, UBE2K, UBL3, UBR4, UQCR11, UQCRFS1, VAT1, VNN1, VPS29, VSIG8, VSIR, WSB1, YBX3, YWHAH, ZBTB7A, ZBTB7B, ZFP36L1, ZFP36L2, ZNF581, ZNF750

Column: NIHMS1516330-supplement-7.xlsx-foreskin_mel2-Unnamed_0
Caption: epidermal subpopulations between anatomic sites, utilizing differential gene expression analysis (Figure 5; Experimental Procedures; **Tables S5**)
Genes (164): ACTN4, ALDH1A1, ANXA1, ARHGDIB, ARHGEF10, ASAH1, ASH2L, ASPA, ATP6V1G1, BCAN, BIRC3, BMP7, C5orf24, CADM1, CASP14, CCDC3, CCDC80, CCL27, CCND3, CDC42EP1, CDH1, CEP68, CLDN4, CLEC2B, CRABP1, CST6, CTDSP2, CTSS, CXCL14, CXCL8, DCT, DDX5, DDX59, DONSON, DSG1, DSTYK, E2F4, ECM1, EMD, EMP1, FAM107B, FAT2, FBLIM1, FGFBP1, FRZB, FTL, GATM, GFOD1, GLIPR2, GMFG, GNAI2, GNG11, GPR143, GPX3, HDAC3, HIP1, HLA-B, HLA-C, HMG20B, HNRNPU, HSPH1, IFI27, IGFBP7, IL13RA1, IL34, IRF9, ITPRIP, KRT13, KRT6B, LGALS1, LGR4, LITAF, MAGED2, MAP4K5, MFSD12, MGP, MIX23, MLANA, MLEC, MORF4L1, MT-ATP6, MT-CO1, MT-ND1, MT-ND2, MT1M, MT1X, MT2A, MYL9, MYO10, MYO5A, NEK8, NFATC2IP, NLRP1, NPM1, NTRK2, NUCB2, OCA2, PAMR1, PDGFA, PGF, PIAS1, PIGT, PLP1, PMEL, PNLIPRP3, PPL, PRKD3, PSMD9, PTGER4, PTPRS, PTTG1IP, QPCT, QPRT, RAB32, RAD9A, RCAN1, RHEB, RNF141, RPL30, RPL41, RPL7A, RPLP1, RPS15, RPS17, RPS3A, RPS4Y1, S100A1, S100A7, S100A8, S100A9, SAT1, SCAF4, SCO2, SDCBP, SELENOM, SEMA3C, SERGEF, SERPINF1, SLC24A5, SOCS3, SOD1, SOD3, SOX9, SPCS2, SPINT1, STXBP3, SUSD3, SYNE2, TERF2IP, TMEM203, TRIM47, TRIP10, TRPM1, TSR3, TUSC1, TYRP1, VIM, WIF1, WIPF2, XRCC5, YBX1, ZC3H12A, ZNF106, ZNF331

Column: NIHMS1516330-supplement-7.xlsx-scalp_mel2-Unnamed_0
Caption: epidermal subpopulations between anatomic sites, utilizing differential gene expression analysis (Figure 5; Experimental Procedures; **Tables S5**)
Genes (110): ACTA2, ARHGDIB, ARHGEF10, ASH2L, BMP7, C1QTNF12, CAPG, CARD18, CASP14, CDKN2AIP, CNTLN, COXFA4L2, CST6, CSTB, CTSS, CXCL8, DCT, DCTD, DDX59, DONSON, DSG1, E2F4, EEIG1, FAM107B, FBLIM1, FRZB, GATM, GFOD1, GMFG, GNG11, HIP1, HSD17B2, IGFBP7, IGFL3, IL17RE, IL32, IL34, ITPRIP, KRT16, KRT17, KRT2, KRT5, KRT6B, LGALS7B, LRPAP1, MAPKAPK2, MARK2, MGP, MKNK2, MT2A, MYL9, NEK8, NFATC2IP, NLRP1, NT5C, NUCB2, PCSK2, PDGFA, PDIA6, PEX39, PKIB, PKP4, PLEKHF2, PNLIPRP3, PPL, PSMD9, PTGER4, RGS2, RHOBTB3, RNF141, RNF19A, RPL28, RPL3, RPL36, RPL37, RPL37A, RPLP2, RPS21, RPS27, RPS28, RPS8, S100A1, S100A4, S100A6, S100A7, S100A8, S100A9, SERF2, SERPINF1, SLPI, SNCA, SOD3, SOX9, SPON2, STAP2, SURF4, SUSD3, TCF4, TDRD3, TM9SF3, TMEM203, TNIP1, TP53AIP1, TRADD, TSR3, TYRP1, UBE2J2, WIF1, ZC3H12A, ZNF331

Column: NIHMS1516330-supplement-7.xlsx-trunk_mel2-Unnamed_0
Caption: epidermal subpopulations between anatomic sites, utilizing differential gene expression analysis (Figure 5; Experimental Procedures; **Tables S5**)
Genes (64): ACTN4, ANKRD37, ARHGEF10, ASH2L, BMP7, CASP14, CCDC3, CLDN4, CLEC2B, CNTLN, CRABP1, CXCL1, CXCL8, DDX59, DONSON, DSG1, E2F4, EEIG1, FAM107B, FBLIM1, GATM, GFOD1, GNAI2, GPX3, HDAC3, HIP1, IFI27, IL34, IRF9, ITPRIP, LGR4, MAPKAPK2, MIX23, MT1M, MT1X, MYL9, NEK8, NFATC2IP, NLRP1, NUCB2, PDGFA, PGF, PKP4, PLEKHF2, PPL, PSMD9, PTGER4, PTPRS, RNF141, RNF19A, RPS26, SCAF4, SCO2, SDCBP, SELENOM, SPINT1, SUSD3, TMEM203, TP53AIP1, TRIP10, TSR3, UBE2J2, ZC3H12A, ZNF331

Column: NIHMS1516330-supplement-7.xlsx-foreskin_mel1-Unnamed_0
Caption: epidermal subpopulations between anatomic sites, utilizing differential gene expression analysis (Figure 5; Experimental Procedures; **Tables S5**)
Genes (173): ABCF2, ACSL3, ACTG1, AHDC1, ANLN, ANXA2, APOD, APOE, ARL5B, ATAD2, BACE2, BCL11B, BIRC6, BORCS6, CCN1, CD59, CDC27, CDT1, CFL1, CHL1, CLDN4, CNN3, COX5B, CPNE1, CREBBP, CSE1L, CST1, CTNNBIP1, CTSD, CYB561A3, CYSTM1, DDX3Y, DHX32, DLK1, DNAJC9, DPP7, DSG3, EBP, EPM2AIP1, FABP5, FABP7, FBXO21, FRYL, FRZB, FTH1, GPATCH2, GRB7, GSN, GTF2F1, GYPC, H1-1, H2AC6, H3-3B, HDAC5, HERC6, HLA-A, HLA-E, HOXA9, HSP90AB1, HSPA2, ICA1, ID1, ID3, IFI6, IGF2, INTS6, ISG15, ITGB1, ITM2B, KAT7, KIF20B, KLC3, KLHDC8B, KRT13, LAMB4, LAPTM4A, LBH, LBR, LCORL, LGALS1, LGALS3, LIG1, MAPKAPK5, MARK3, MCUB, MEF2C, MORC4, MSH2, MT-ND2, MT2A, NFIA, NOP14, NPC2, NPPC, NSMCE2, NUSAP1, PARP14, PARP9, PAWR, PGAP2, PIBF1, PKM, PLEKHF2, PMP22, POLR1C, PSAP, PSAT1, PTN, RAF1, RERG, RIGI, RIN2, RNF135, RPL10A, RPL12, RPL13A, RPL21, RPL3, RPL32, RPL7, RPL8, RPLP0, RPS18, RPS2, RPS24, RPS27, RPS4Y1, RPS6, RPS9, RUVBL1, S100A8, SACK1B, SACK1C, SBSN, SDCBP, SELENOP, SELENOW, SERTAD4, SF3B4, SH3BP2, SINHCAF, SKIL, SLC35E3, SRFBP1, SRGAP3, SRPK1, TARDBP, TFCP2L1, TFRC, TMEM183A, TMEM40, TOM1L1, TOMM70, TOP2B, TOR1AIP2, TPPP3, TRADD, TRIM26, TROAP, TSC22D3, UBE2C, UBN2, UPF2, UPF3B, USP7, VIM, VSNL1, WNT10A, XAF1, XRN1, ZBED6, ZBTB11, ZNF292

Column: NIHMS1516330-supplement-7.xlsx-scalp_mel1-Unnamed_0
Caption: epidermal subpopulations between anatomic sites, utilizing differential gene expression analysis (Figure 5; Experimental Procedures; **Tables S5**)
Genes (201): ABCF2, ACTG1, AHDC1, ANLN, ANXA2, APOE, ARRDC3, ASF1A, ATAD2, ATP5F1D, ATP5F1E, BACE2, BCAN, BCL11B, BIRC6, BORCS6, CCN1, CD63, CDC27, CDT1, CFL1, CHL1, CLDN4, CNN3, COPS9, COX5B, COX6C, COX7C, CPNE1, CREBBP, CREM, CSRNP1, CSRP1, CSRP2, CST1, CST6, CSTB, CTNNBIP1, CXCL14, CYGB, CYLD, CYSTM1, DCT, DDX3Y, DHX32, DLK1, DNAJC9, DSG3, EBP, EIF2S3, EPM2AIP1, EZR, FABP7, FBXL3, FBXO21, FGFBP2, FN3KRP, FRYL, FRZB, FTL, GABARAPL2, GMPR, GNG11, GPATCH2, GRB7, GTF2F1, H1-1, H2AC6, H3-3B, HDAC5, HERC6, HLA-A, HNRNPA1, HOXA7, HOXA9, HSPA1A, ICA1, ID1, ID3, IGF2, IGFBP7, INTS6, ISG15, ITM2B, KAT7, KIF20B, KLC3, KLF4, KLHDC8B, KRT13, KRT17, KRT6A, KRTDAP, LAMB4, LAPTM4A, LBH, LBR, LCORL, LGALS1, LGALS3, LGALS7B, LIG1, LMO4, MAPKAPK5, MARK3, MCMBP, MEF2C, MEPCE, MGST1, MORC4, MT-ATP6, MT-ND2, NFIA, NPC2, NPPC, NSMCE2, NUSAP1, PARP14, PARP9, PAWR, PGAP2, PKM, PLEKHF2, POLR1C, POLR2H, POLR2L, PRELID1, PTN, PTPMT1, PYCARD, QPCT, RAF1, RERG, RIGI, RIN2, RNF135, RPL12, RPL13, RPL22, RPL27, RPL3, RPL37, RPL37A, RPL7, RPLP2, RPS18, RPS2, RPS28, RPS29, RPS4Y1, RPS9, S100A1, S100A11, S100A7, S100A8, S100A9, SACK1B, SACK1C, SAFB, SELENOP, SELENOW, SERF2, SERPINF1, SERTAD4, SH3BP2, SINHCAF, SKIL, SLC25A3, SLC35E3, SNCA, SND1, SPTBN1, SRGAP3, TARDBP, TFCP2L1, TFRC, TMEM183A, TMEM40, TMSB10, TOB1, TOM1L1, TOMM70, TOP2B, TOR1AIP2, TRADD, TRIM26, TROAP, TSPAN4, UBE2C, UBE2G1, UBN2, UPF3B, UQCR11, USP7, VIM, WNT10A, XAF1, XRN1, ZBED6, ZMYND8, ZNF292
